Paper: PMC13575156 (part 14 of 18)
Source: Rummagene, which extracts columns of genes from supplementary tables. Genes are given as human symbols even where the study used another organism, and not in the table's order.

Column: 42003_2026_10802_MOESM7_ESM.xlsx-tsIZ_e37vse42_results-Unnamed_11
Genes (1065): NID2, WIPF1, SCD, ITPRIPL2, TIMP2, RPE65, FAM181B, ALCAM, SYNM, FGFR2, CD14, KCNJ10, VEGFC, PIEZO1, CSPG5, CTNNA1, MTSS1, GNA15, IL13RA1, NINJ2, TIMP3, ACTN1, CAMK2A, PODXL, ARHGEF26, WWTR1, TSPAN15, MPP2, CFAP100, SYN1, BBC3, CTSB, ANK2, PFKFB3, LCAT, QSOX1, DEPP1, BMF, KCND2, TNFRSF19, SEMA6A, P4HA2, ZNF395, CRH, MEGF11, ALDH1L1, MCF2L, EPHB4, MYO5B, AJUBA, HIC1, CSF1R, PTGS2, KCNN4, NXPH4, NDRG2, FNDC3B, COL6A1, CHRNA3, ASAH1, SQSTM1, FMNL3, CRHBP, RAB31, MICAL2, XYLT1, SCPEP1, PLPP3, AFAP1L2, ARSB, ZFP36L1, RASA3, RGS8, AQP4, PCGF5, SYNGAP1, P4HA1, RGS18, TMPRSS5, ALDH9A1, CDKN2C, TOX2, XKR4, BCAM, GPR83, CLU, ABCA9, ZBTB7C, EVC, TMTC2, ARHGEF40, COL12A1, ELP4, INPP4A, SOX2, PARP9, CASKIN1, COL4A2, IL18, F3, SH3RF1, TAL1, S1PR1, PLOD1, RGS11, RGS9, ARC, PDLIM5, SLC7A8, RRBP1, WNT7A, SPARC, BLNK, TRIM62, RPAP1, TBC1D8B, GREB1, NEK7, ADAMTS6, PPARGC1B, HAPLN1, CD44, LRP5, PTPRZ1, ADGRB2, CDH5, PLA2G4A, ARHGAP42, SLC13A5, DLX2, THY1, MYO6, FRAS1, IQSEC1, OLIG1, CHPT1, NIBAN1, ADHFE1, MAPK4, OSMR, MCTP1, SLC7A7, LAPTM5, TIGIT, MAMLD1, ITGB5, FZD4, BRINP3, ZHX2, VAMP2, ELF1, LAYN, SMAD7, RASSF3, PDE8B, ARHGAP6, HAVCR2, VCAM1, BMP1, ANGPTL2, DUSP26, EEF1AKMT4, BMP4, RFTN2, TEF, CPLX3, TNFAIP3, RORA, PARP10, STK17A, CHD7, COL6A2, CLUH, NLGN4X, CD82, CBX4, RHOQ, WASF3, SYNPO, SIRPA, CHDH, CDC42EP1, INPPL1, SALL1, LAMB4, DAG1, ID1, TMEM26, LMF2, NOS1, CCN1, TTC7B, SMAD6, SLC6A9, CD74, HEG1, FHDC1, TGFA, METTL27, NFE2L2, PMP22, IL10RA, OLFML2A, RASA2, FPR2, SEMA5B, DOCK10, ITPR2, LRP1, GPR137B, RNASET2, FLI1, VCL, ITGB8, KIAA1217, FREM2, NTN1, LANCL3, KLF9, CC2D1A, MTR, EPAS1, GYS1, MYORG, VSIR, WSCD1, GIPC3, MT3, TLR7, CRB2, LRP4, PINK1, CD37, DBX2, P2RY6, ATP10B, PDZD2, CIT, SLIT1, GABRD, CACNG5, HR, C1QA, PON3, FGFR1, NCKAP1L, NID1, CD86, B2M, SEZ6L, ZFHX4, PHLDB1, MANSC1, SERTAD2, MXRA8, APC, TOM1L2, SASH3, HGSNAT, ITM2B, BTBD17, CASKIN2, ZNF467, SASH1, IMPA2, PLS3, LIFR, PDXK, FOXJ2, PLEKHM2, JADE2, KCNN2, GBGT1, ULK2, PGM2L1, SPON1, TGFB1I1, GAS1, CX3CR1, RUBCNL, CRB1, PITX3, MYZAP, PLAU, KDM3A, SOX21, AHNAK, PDK4, MED12L, DDIT4, TAFA4, CSAD, SYDE1, ITGAL, PDGFB, FGFR3, OSBPL10, GATM, RGMA, TEP1, TSPAN12, SNED1, SMOX, FAM163B, SAT1, TMT1B, ACADM, AKAP6, INHBB, TROAP, PPARGC1A, TNS1, CASP8, CNTNAP1, PLEKHG3, CHST11, TCF7L1, GLI3, FAM120A, ADAMTS1, DBI, ID4, PLPP4, ACSL6, WFS1, CMTM5, LGR5, HEY1, STAB1, ABCA2, FSTL4, FGF1, TNK2, ADORA3, CD9, SORCS1, THBS1, ITPKB, ST8SIA5, COL4A1, KIF1A, LEF1, DPF3, PLEKHA7, HES1, NETO1, LAMA1, NPTX1, NACC2, EDNRB, RSRP1, GLDC, TFEB, SOX8, VEGFA, EPB41L2, SRCIN1, KIF5A, PEAK1, TLR4, SLC7A3, TRAF3, ASB2, SNX1, CCDC88C, RASSF9, CACNA1D, BHLHE41, PLEKHG1, PCED1A, KMT2D, AMOTL1, MDFIC, ARSG, ANXA5, PXN, IL4R, ARHGAP44, TMEM123, GLUL, JUNB, PLCD3, RIN2, KIF19, PHGDH, SLC44A1, CYP46A1, NEFH, ZBTB16, TNC, CAMKK2, TOM1, DDR1, NYNRIN, TJP2, MECOM, POFUT3, PDK1, DGLUCY, CA7, ZCCHC24, IL17RB, DUSP6, VAMP5, S100A13, FAT2, NKX3-1, KANK1, CDS1, PSD, CAMK2D, PSAT1, OAF, TIMD4, MCHR1, STAT5B, EGLN3, TFPI, LGALS9, PER3, PUSL1, LLGL1, FAM110C, NECAB2, P2RX4, CEP131, KCNE4, VPS52, SPECC1, ATP13A2, ETV5, DDO, GNAT1, TMT1A, TMEM132B, CDKN1A, CNN1, HLA-DPA1, SLIT2, SGSM2, MYO7A, DDHD2, LGR4, CSMD2, LACC1, BHLHE40, UNC93B1, B3GNT7, MINK1, PDZRN3, ARHGAP27, KIFC2, MS4A4A, CCND2, WDFY4, TRIL, BGN, ZNF474, GRAMD2B, SCRN1, GPR37L1, CRTAC1, HK2, SPOCK2, ENPP2, TMEM91, AGRN, SDC4, IQGAP2, EVC2, GPRC5B, PIP4K2A, CBX6, ARHGEF17, TNN, COLEC12, MEGF10, SLC1A2, EPB41L5, CACNA1G, PLSCR4, KLF4, BCAN, C1QL2, TEAD4, HEPACAM, MMD2, PADI2, SLITRK2, ATP1A2, ACTA1, CPLX1, PURB, CYTL1, PLP1, TMEM273, ZC3H7B, NKX2-2, PRDM16, LRTM2, PRKCD, IRF8, FBXO41, SUMF2, RAB40B, GRK3, CHRNG, DDIT4L, RFX4, SLC15A2, CHST1, RXRG, JAG1, GFAP, IL6R, DOCK6, ERF, PTGR3, SLC25A18, LTBP3, FLT1, FAM43A, NFIC, SDK2, STK3, CSRNP1, CRAT, MAGEL2, ZNF704, PEAR1, SOCS1, SPI1, CPT1A, RPH3A, TLN1, GSTZ1, TMBIM1, DLL1, LFNG, ALOX5, IQSEC3, RBCK1, VASP, WHRN, MAN1C1, SH3D19, TMEM51, NRARP, CLDN11, MYH11, GRIK4, SLC4A2, ANKFN1, CCM2L, F2R, FOXF2, CAVIN2, ACAN, SOX9, SETD5, PTPN14, DGKB, ADGRB1, COL5A1, ABHD3, PARD3B, LILRA6, LGI2, LRRK1, NOTCH3, NAALADL2, PIK3R5, MID1, PTPN13, UNC5B, NQO1, CCDC8, NPTX2, KIAA1671, CHADL, KCNK3, INCENP, SLCO2B1, CD53, ADCY1, ATN1, PACSIN1, SLC38A3, CHST3, PCDH15, PIK3IP1, DIRAS3, CD99, MERTK, HES4, NOTCH2, ITGAM, UBASH3B, CARMIL1, NPAS3, SOX10, CLCN2, EMP2, USP13, PATJ, FA2H, PRDM11, KCND3, ABCG1, STXBP2, MIGA1, ADRA1A, SPARCL1, TNS2, CYTH4, ADAM23, ACCSL, EGFL7, HSPB8, HSPG2, SLC6A12, ROBO3, SYCP2, EPHA2, C1QB, CASTOR1, PLOD3, SCNN1A, PLD1, HPSE, TSC2, FUT1, GMPR, TRIM9, NRSN2, ZIC5, ITGA6, FAM167A, HGF, PLEKHH3, LRIG1, NT5E, ZDHHC22, TLCD1, WDR86, POU2AF3, EEF1A2, MOB3B, PYGM, C1QL1, SPSB1, PDPN, COL27A1, CSRP1, SREBF1, ANXA11, HSPA12B, P2RY13, NUCB1, ZBTB7B, CST3, MRC2, EYA4, SPEG, SEMA3G, HRH1, RASA4, ABCC8, TSPY3, ALDOA, CCR1, PLCB3, ASCL1, UGT8, GLI2, NR1D2, CYP1B1, ADGRG1, GSTM1, SLC2A1, SULF2, CBLN4, CTNND2, ABCD2, COL1A2, PDE8A, SEPTIN9, MYRF, POU3F4, RBM22, TLR2, LYPD3, CTSD, NMRK1, BAZ2A, ARAP3, IGDCC4, CHRNA4, ACSS1, RASSF10, MAP1A, TTYH2, PHF19, NOTCH4, LHX2, CNTNAP3, PTN, ATP2B4, EEPD1, RAMP1, MEF2D, PLEKHO2, SLC8B1, TRIM56, SP8, EBF1, PRDM5, ZBTB4, TRIM5, IGSF11, PLEK, HIVEP2, ECE1, STC2, PLAUR, AKNA, SOX6, CRYZ, KCNJ16, CREB5, SPNS2, DMRTA2, FZD2, TACC1, ATP1B2, RTL10, CNP, EGFR, HAS1, KLF10, MYO9B, MAP6D1, NIPAL3, INF2, VWC2, CALML4, NHERF1, DUSP10, C1QTNF1, STARD10, P3H3, CLN6, GLUD1, EEF2K, ADRB2, ZNF536, NKX1-2, TNFRSF1A, GAB1, DIPK1A, SRPK3, MYH9, DLC1, TSPAN33, BCL6B, EVA1C, NAALAD2, GNG7, AGPAT3, DAP, ALDH7A1, EMID1, MCC, PARVG, CIB1, ZFC3H1, TNFAIP8, VGF, APBB1IP, TCF7L2, MYO10, SHISA8, COL5A3, ANKRD34B, DACH1, SEPTIN8, GPX8, CPEB2, FIGN, ABHD4, FAM78A, ADAMTS9, SORL1, KCNH2, LARGE1, RASSF5, SH2B3, DDHD1, PARP4, NPHS2, RUNDC1, ETFDH, ROBO4, SLC39A12, ROR1, TUBA4A, SLC25A37, RHOG, FNBP1, CAV2, WIPI1, APCDD1, DKK3, KLF2, NPY, ZNF385D, LYL1, SLC9B2, G6PC3, ICOSLG, NFATC2, PLA2G12A, MMP2, INTU, PDYN, NR4A1, CX3CL1, AMN, BMP7, PTPRG, CEND1, TRPM2, ATXN1, MAL, CRHR1, MGLL, SLC1A5, SLC7A2, GRIPAP1, ADAMTS14, FLNA, TINF2, NXN, ANK1, ACVRL1, TMC6, QRFPR, NEBL, SHISA5, PDLIM1, TPH1, ADCY7, MAP3K1, TBXAS1, EEIG1, EGR1, QKI, MCF2L2, ANKUB1, SLC4A4, SGCD, CACNA2D2, RAB6B, ZNF792, SOX1, PARVA, FUBP3, MMP14, WNT11, GLDN, ANTXR1, ADRA2A, GSX1, PAMR1, TSC22D4, KANK2, RGCC, SOX18, PRAG1, GAD1, CYP17A1, GBE1, KCNN1, MAVS, SYT17, SALL2, SAPCD2, SLC6A11, ENTREP1, L3MBTL1, VIM, FKBP9, NAGA, KCNA2, HIPK2, PRKD2, TJP1, IFFO2, PLOD2, SWAP70, ELOVL2, CREB3L2, TCERG1L, ARHGAP25, CLEC2L, IL1B, DOCK2, SLCO1C1, RALGAPA2, SLC9A9, HTRA3, SDC2, CHI3L1, TTYH1, TNFRSF11B, ASAP1, CTU1, DGKD, STON2, COL11A1, SLC12A7, COL5A2, SLC16A6, ZBTB20, B3GLCT, VWF, IFIH1, CGREF1, SLC1A3, GABBR1, LIMS2, TMOD1, SPATA6, GJA1, TMEM131, AIF1L, MFAP4, NPC2, DIAPH2, CLSTN3, PAM, FARP1, IRF1, ADPRH, SLC6A1, SEZ6L2, SLC26A11, CHODL, INPP5D, TRIM35, ITPR3, TSPAN32, SPOPL, INKA2, TIAM1, CHD5, LAMC1, ITGA9, HPN, FYCO1, ABCA1, NTRK2, SP9, EVI5, RASD2, DIPK1C, MRAP2, CD84, THBS2, ACSF2, RGS16, DAGLA, GPIHBP1, LCP1, SPRY4, EPHA10, PDGFRA, ARAP1, SPAG17, TBX1, DOCK1, FKBP10, MCUR1, EVI2A, LTF, TRERF1, SHROOM2, RAB3B, RGS10, TANC1, MSI2, ARNT2, DDAH1, MCAM, RAC2, P2RY12, ARHGEF15, SRGAP3, CARMIL3, GIMAP7, ARHGAP29, AK4, KAT2B, TNFRSF14, SPTBN5, GPR75, ZFP36L2, JHY, SKAP2, OLIG2, METAP1D, GLIS3, SLC41A1, ENPP6, HTRA1, AASS, ARHGAP26, CA12, GDPD2, PEA15, RAPGEFL1, TPP1, PREX2, OSTF1, CYBB, RSPO2, ANGEL1, PDGFRB, KNDC1, KIF21B, PURA, GPR179, GUSB, SV2C, PDGFD, SMOC1, MAF, FBXL7, UBXN11, SEPTIN2, SPOCD1, NACC1, PLAT, ANOS1, LYN, SLC25A48, PTCH1, HHEX, STX1B, ZNF385A, NR2E1, RASSF4, SLC17A8, RHBDF2, ADAMTS15, MAML2, EFHD2, PCK2, CTSA, CMTM1, S1PR3, ABTB2, AFG2A, MAGI1, TOMM40

Column: 42003_2026_10802_MOESM8_ESM.xlsx-ts_MZe28vse37_results-Unnamed_1
Genes (65): MUTYH, AUTS2, HCN1, MSTN, SH3BGRL2, ZC3H13, IGF2BP2, IGF2BP1, PRDM8, HYDIN, ST18, KCNQ3, ZNF503, PROKR2, METTL27, ASTE1, ANKRD44, ADAMTS3, NAT16, TAC1, PHIP, ZNF677, SSTR2, MBD1, ACCSL, NIN, TSHZ3, RYR3, FBN3, TNR, ANKEF1, SOX5, MAB21L2, ZFX, IGFBPL1, ZNF573, AP1G2, TTC36, PGAP1, SLIT1, EPHB1, NFIB, BAZ1A, LRWD1, SCRT2, SLIT3, FGF18, PLVAP, EBF2, EML6, PKHD1L1, SCUBE3, GRIK3, SLC17A7, TRPC7, SIPA1L2, MTR, BCL11B, DDX3Y, HTR2C, RSPO3, KDM5D, EPPK1, LMO7, RGS14

Column: 42003_2026_10802_MOESM8_ESM.xlsx-ts_MZe28vse37_results-Unnamed_11
Genes (237): TRIL, AQP4, SLC7A2, NT5E, LMO4, CRB1, SPARC, C1QL2, SDS, FABP1, SPP1, LSP1, GFAP, LCN2, B2M, UPP1, PAK6, TOP2A, CRABP1, GLIS3, BCHE, PTPN13, RARRES1, MTURN, GPR149, SAMD11, ITGB5, BTBD17, APOD, CXCL12, LPL, ATOH8, SPATS2L, GAMT, CYP1B1, SLC15A2, PSAT1, F3, CREB5, TIMP3, EMP2, MSN, PENK, ZNF474, TACC3, ANOS1, MRGPRF, ID4, THBS4, HEPACAM, AVPR1A, PID1, OLIG2, OGN, ATP8B1, VCAM1, CLEC4E, KIF2C, PTN, NKX1-2, KIF19, SELENOP, ALDH1B1, RGCC, ITPR2, CPNE2, GJB1, MCM3, CCK, ABHD4, HNMT, PFKFB1, EGFR, HES4, VAT1L, GPRC5B, NQO2, ETV4, CDK1, CD9, ANGPTL2, CCNB2, TRIM58, COL1A1, SDC2, ACSS1, MYO10, LANCL3, SLC1A3, STK17A, ATP1A2, COL3A1, WFDC1, HES5, SPARCL1, ENPP1, PDGFRA, BGN, SHCBP1, FGFBP3, MXRA8, ID3, GDPD2, PMP22, LAMA1, GLT8D2, LAPTM4B, EFEMP1, EDNRB, DOCK1, SLC4A4, CDCA3, NDRG2, TM4SF1, PLCD3, KIF20A, FBLN5, S100A13, KCNJ10, GPC3, FGF1, ATP10B, GSX1, ZCCHC24, KCNJ16, SPON1, MT3, SOX9, KLF9, TIMP1, TAGLN, ALOX15, ETV1, VXN, PON3, RCN1, UST, RAB7B, GPR83, TMT1A, COL11A1, LRRC17, CAVIN2, PLPP3, DIPK1C, CA3, MYL1, SCRN1, DIO2, ATP1B2, LRP4, HLA-DQB1, PDK4, FAM216B, MMRN1, FAM181A, GJA1, ALCAM, S100A6, GATM, ISLR, DOK5, COL8A1, ETV5, PRKCB, PDPN, FGFR3, BCAN, IQGAP2, TRIM47, RFTN2, VWC2L, HTRA1, SLCO1C1, ID1, CTSC, ITIH2, PKP1, CDH20, WFDC2, LUZP2, NME8, PRDM5, ASS1, GPR37L1, VIM, SRPX2, CXXC4, IGFBP1, DPYD, PHGDH, CTHRC1, IL1RAP, ANXA2, SLC13A4, CRISPLD1, GLI2, TSHZ2, CDKN3, RPE65, CRTAP, OLIG1, FBP1, GALNT10, ZDHHC2, FAM181B, FAM167A, CPT1A, HMGCS2, SOX8, ALDH1A2, S100A4, TGFA, CLU, NKX2-2, KANK1, CBLN4, ANXA5, EPB41L2, HSPB1, MCM6, PPA2, NCALD, PAMR1, NOTCH2, GRID2, SUSD2, PCBD1, GPNMB, DYNC1I1, ANGPT2, CIB1, TNC, COL1A2, FBXO24, CHST9, HLA-DPA1

Column: 42003_2026_10802_MOESM8_ESM.xlsx-tsMZ_e37vse42_results-Unnamed_1
Genes (172): ARHGAP11A, KLHL29, TUBB3, SRPX2, SIX2, OFD1, MGARP, AUTS2, REXO4, NHLH2, ZIC1, EOMES, PLPP4, PEX5L, DERL1, SERINC2, BLOC1S3, SOBP, NOA1, ST3GAL6, GAB2, TAC3, CDKN1C, C1QL3, EXOSC6, DSP, NTF3, RDH13, ITPR1, MFAP2, EPHA3, RIPK4, MSRA, NTN4, PRDM8, TBR1, LDB2, DTNB, NEUROD6, RBM6, AADAC, RSPO3, SATB2, MYH4, GPR27, COL9A2, CRHR2, DRD1, QDPR, MASP1, CBLN1, CHSY3, LMNTD1, ATXN7L1, TP73, PAFAH1B3, IGFBPL1, FABP1, SH3YL1, POSTN, CHN2, EIF5B, ZIC4, DYNLT1, AATF, GC, IFITM2, IGSF21, CLYBL, FEZF2, ANXA2, SLC38A4, NEUROD1, MYL1, MAD2L2, INA, HMGCS2, TIAM2, SSTR2, COL1A2, AKAP8L, NR4A3, ZBTB12, WNT5A, FGG, HOXD4, MARCKSL1, DMRTA2, HS3ST1, APOB, CRYBG1, GRM7, KERA, LRRC75B, BACH2, HMGA1, MMP13, POU2F2, ADGRG6, COL8A1, ZIC2, MYH3, CRABP1, KRT71, FBP1, HES6, SLA, PPP1R14B, PLK5, P4HA3, RSL1D1, SHISA9, PALMD, MACROH2A2, GDF5, BHLHE22, ADAMTSL1, TIPE3, QPCT, CDH3, RBM24, LCN2, WDR46, CABP7, ISLR2, TAGLN3, GPR156, SOX11, DYNC1I1, SLC19A1, SHISA7, SYT4, SSBP2, ABLIM1, FMO1, LHX5, TXNRD1, RIT2, NEFM, SEMA3C, CTSO, CCN3, NDST4, RELN, ZSWIM9, CAVIN3, SPINT2, AIM2, SYT6, CAP2, IER5, COL1A1, SEMA3A, APOH, DMRT3, GPC2, SNX7, CENPV, NKAIN1, PPIE, DPYD, THBS4, ZSCAN2, HPGD, GPR37, WDCP, ANGPTL3, IBSP, FLRT2, ELAPOR1, LRIG3, ADAMTS5

Column: 42003_2026_10802_MOESM8_ESM.xlsx-tsMZ_e37vse42_results-Unnamed_11
Genes (624): COL9A1, DISP3, GKN1, HEATR5A, PTPRG, TMEM106B, PTPN14, ICOSLG, CCN1, MAML2, CD38, DUSP6, PSAT1, KLF10, ABHD4, ACSL3, DEPP1, HTR2C, SALL1, EVI5, ENTPD3, VSX1, GPR37L1, BNIP3, SLCO1A2, WWTR1, MAPK4, B3GLCT, ETV5, FUBP3, AASS, PLAT, AQP9, CHRDL1, SWAP70, DUSP5, ATP10A, SLC6A1, ZDBF2, SGK3, PLCD3, COL5A3, CDH6, NIBAN1, LTBP3, MAOA, DIRAS3, CPE, ANOS1, NTSR2, DDO, PDLIM5, PDGFB, NFKBIA, ADD3, PACSIN1, TMT1A, PRPH, SOX8, ZNF366, CMTM5, SEMA5A, KLF9, ITGB5, CLIC5, KLHL5, LYN, EPAS1, PGF, PAMR1, FGFBP3, P2RY13, GDF10, SREBF1, IL17RB, ITPR2, GPR75, PTPN13, IL6R, ARHGAP6, GABRA2, DOCK1, OMG, NAAA, CCND2, PRODH, FAM181B, OSBPL1A, CXCL14, FGF1, BLNK, CLSTN2, CALML4, EEF2K, RTL10, ATP10B, EOGT, PLA2G3, PDK4, DGKB, KNDC1, CD82, SLC44A3, CRB1, SYT17, MBNL2, TRPA1, B3GNT7, FIGN, SMOX, EPB41L4B, IFFO2, GLUD1, DOCK10, DLC1, H6PD, GALNT13, CLCN3, POU3F4, C1QL2, CRPPA, KLF15, NCAM2, S100A13, ANGPT1, SEMA6A, PYGL, NT5E, KIT, GBGT1, GPRC5B, NACC2, APCDD1, ZFC3H1, TSPAN33, SEPTIN8, SPOCK3, DBX2, IGSF11, INTU, MAN1C1, ZNRF3, MEF2D, MED12L, KL, SAT1, ELOVL5, SLC2A13, ACER2, SLC35F5, CHPT1, UNC5B, SLC9A9, ABCA1, MMRN1, CA3, BMAL1, LFNG, HEY1, TMTC2, ARHGAP29, S1PR1, SOX2, FLT1, ID4, NR2E1, SMOC1, ZBTB20, GLUL, PEA15, PMP22, TSC22D4, EPS8, NEFH, CADM2, SELENOP, CASP7, ANGPTL2, MINDY2, ATP2B4, SLC14A1, ADRB1, LRRC9, AK4, DGKH, ZFX, SPON1, NKX1-2, EPB41L2, IL7R, GRIK2, PLEKHG7, HMGN3, AKAP7, CAV2, LCTL, HSD17B12, ASPH, ITGAV, KLK1, TSPAN7, SLCO1C1, TUBA4A, NOTCH3, TMEM51, ERF, SYT12, HDC, LAMP2, C1QA, HAPLN1, GNA12, KCNS2, GLDC, NHERF1, FBXO2, RBM22, OXTR, BCAS1, CLU, CRTAC1, KCNN2, SDC4, ZNF385D, GDPD2, VWF, CDK14, BHLHE40, LCAT, GAB3, TIMD4, UNC13C, AMZ1, SMAD7, PLXDC2, CHST7, LRRN1, EFHD2, SLC24A5, STK17B, PRDM16, CITED1, GPAM, GATM, PLSCR4, NFE2L2, PREX2, PIK3IP1, PHYHIPL, FZD2, PDE1B, ADGRG5, ZNF474, SLC17A7, ZBTB7B, LEF1, MAGEB4, CTNNA1, GULP1, RASAL1, TMEM100, ITPRID2, RORA, ARHGAP42, GABBR1, MMD2, ALCAM, RGS17, SNTG1, MYORG, SCG2, USP2, FGFR2, KCNJ16, MAF, ZCCHC24, CCDC8, ADGRG1, PCGF5, ISOC1, AMOT, CTHRC1, IL1RAP, COL19A1, BCAN, GIMAP7, SDC2, KCNJ10, PER3, SLCO2B1, EFNB2, DIPK1C, KANK1, ABCD2, LRRC18, WIPI1, CD84, P4HA1, ZNF488, UBL3, NQO1, ARHGEF26, DPF3, SLC8B1, TMPPE, NAALAD2, SLC30A10, F2R, LRP4, CPNE6, EYA4, SPRED1, FUT9, MAOB, KMT2D, GSTM1, SEMA5B, BMPR1A, ESAM, SLC38A3, GPC5, MAT2A, SVIP, TNC, IL11RA, NPTX2, NR3C1, GPM6B, SLC13A5, CRISPLD1, MGLL, ADK, LANCL3, HEYL, PTX3, FAM163B, RPH3A, CASKIN2, SNTB1, SMAD9, SLC25A53, RASSF10, PCDH20, CAMK2A, AQP4, TLCD1, TNFRSF11B, LRTM2, TXNIP, ALDH1L1, SELPLG, SOX21, HOPX, SPATA6, CD2, CST3, LIMS2, LRIG1, PLP1, TTYH2, TMEM86A, TNS1, PLPP3, DDHD1, LGR4, OLIG2, MME, CLDN10, EPHX2, SERPINA3, NR1D2, FOXN2, CSF1R, ITGA6, CPLX2, SIRPA, TFPI, CXCL6, STC2, GJA1, PDGFRB, EIF2AK2, TMPRSS5, HMGCS1, STRIP2, QKI, TCF7L2, DBI, NAPEPLD, GALNT10, UBA1, INPPL1, LPAR4, EGLN3, GNAT1, MMP14, HSPB8, CRYZ, DDAH1, KDM3A, RGS10, SEMA6D, PLAAT3, RGMA, CPT1A, SV2C, ADORA3, NOTCH2, METTL27, RPE65, PPP2R5A, PLSCR1, PURA, KCND2, PARD3B, NCEH1, ELOVL2, ENTREP1, HK2, DAGLA, NDP, SLC1A2, VEGFA, AGPAT3, RANBP3L, USP9Y, RXRG, GPR137B, SCRG1, PREX1, VSTM2L, ATP1A2, PDE7B, PTN, EGFR, ABCA9, ADAM11, SLC1A3, TJP2, BCHE, TMTC1, EDNRB, CROT, HECTD2, GRAMD2B, SLC7A2, GSTM2, RAVER2, RFTN2, RGS11, ADAMTS6, TOMM40, KDM5D, SYT10, CX3CR1, HIBADH, ATP13A4, PTPRZ1, SLC44A1, CHDH, MYO10, FERMT2, HAVCR2, ADAMTS9, GMPR, FRAS1, BTBD17, MEGF10, SLC39A12, MRGPRE, SOX9, TNFRSF19, TRAF5, VSIR, TMEM132B, CREG2, EPS15, EXPH5, ABHD3, NCAN, ESRRG, EMP2, HES4, CSPG5, LAMA1, VCAM1, LGI4, IL1B, ELP4, SLC12A5, CLCN5, TOPAZ1, EXT1, SCRN1, RHOQ, STON2, SPPL2A, SLC25A18, SEPTIN14, ALPL, ROBO3, DDX3Y, ZFP36L2, MYRIP, HEG1, NEBL, DIAPH2, CDKN2C, PMEPA1, PCDH15, TSPAN12, NPAS3, HPN, RFX4, PAQR8, GDA, GRIN2C, NTRK2, PHKA1, CDC14A, HTRA1, TRIL, ITM2B, ACSS1, DECR1, DDIT4, ZFP36L1, ALOX5AP, ELF1, USP24, SLITRK2, WDR86, TGFA, CASTOR1, NEDD9, QRFPR, MEIS1, DKK3, CDH20, CREB5, RGS18, SCD, RAMP1, NDRG2, MYO6, DGLUCY, FAM167A, SYNPR, ADAMTS3, IQGAP2, RGCC, NRARP, SEZ6L, MT3, ATP1B2, HEPH, GYG1, TTYH1, RHOG, MTARC2, LRRC58, HEPACAM, P2RY12, SLC4A4, LUZP2, SLC6A9, XYLT1, RNF217, ACADM, LGR6, ECE1, RBP1, SLC15A2, F2RL2, SELENOM, CYTL1, GRM3, SCD5, CNTN6, PTPDC1, PHLPP1, FLNC, PFKFB2, TANC1, ADHFE1, FGFR3, TMBIM1, PHGDH, AFG2A, NECAB2, FZD4, SPART, EPHA2, MERTK, FADS1, ACYP2, ITIH5, SLC6A11, SLC30A1, LIFR, PFKFB3, PON3, NRCAM, P2RY6, PDGFRA, PPARGC1A, PLOD3, ACP6, TPP1, GHR, DAG1, MCMDC2, UGT8, SPARCL1, SPRY2, AIF1L, ITGB8, GFAP, TIMP3, F3, PMP2, RSRP1, FNDC9, AHCYL1

Column: 42003_2026_10802_MOESM9_ESM.xlsx-tsVZ_e28vse37_results-Unnamed_1
Genes (1783): ZNF335, TAGLN2, CSPP1, ZBTB7A, DMPK, UBAP1, RBM27, ZNF483, DZIP1, RAD54L, NEK6, MAN2C1, NCKAP5, ITGB8, WDR46, AGBL5, GUCY2D, ZFP36L2, DYRK1A, YTHDF2, ISOC1, TRIM27, MRPL3, TJP1, POLR1C, LFNG, LRRC58, GTF3A, RHNO1, GAK, SEMA6A, CD276, CLCN5, RALBP1, MIB1, POFUT1, KIF2C, ERI1, BICD1, ANKS1A, SMN1, SLC4A8, CCNF, NEK2, WRNIP1, MTHFSD, HES5, MMP14, H2AX, DIAPH3, WDR76, ACBD6, MCM6, AKAP8, EME2, MOB3B, STRIP1, CCDC158, ATP5IF1, BUB1, GBE1, JADE1, ZZZ3, ZW10, ANKEF1, NPHP3, TJP2, STK32C, RBM15, ZDHHC7, RECQL4, ANP32E, USP18, SLC16A1, FGD3, SLC20A1, POGLUT2, DLG1, DNMT1, CDR2L, E2F5, FASN, SFXN2, MAP3K1, TSPAN2, PRKDC, IFITM2, DGKH, SNX30, PLCE1, NUFIP1, AMOTL1, ZGRF1, NIN, SCAMP4, NT5DC2, RFC1, AKT1, CCDC137, REXO5, PAXIP1, RPTOR, TTC36, RPA2, PKP4, ST7, STK40, SAPCD2, BAG6, EZH2, AP1M1, XYLT1, SUPT3H, WDFY3, KAT2A, KPNB1, TTC9C, NPAS3, ESPL1, CTBP2, CEP55, PCSK5, ARHGDIA, ANXA4, R3HDM1, GPR156, LRIG3, SCYL1, PLAA, ARHGAP12, WASL, RMI2, NUMA1, DUSP10, BEND3, RAVER2, CHAF1A, PPIP5K2, TLK1, SOX21, TOB1, RPRM, RRP7A, RHBDD3, NFYC, RCL1, CPLANE1, NXT2, FAM50A, CHST14, PLPP7, TRABD2B, TADA3, ADAMTS7, DNAJB1, CDK2, TFAP2C, CDK16, DNLZ, MYH11, RFXANK, PPP2R1B, OXNAD1, AKAP13, ETV5, TTK, PSMD11, GATAD2A, SRSF2, B3GALNT2, DDX21, CHD7, PRPF19, HDHD5, PHLPP1, ACACA, NKRF, POLG, MAGEB4, BMP1, KIF20B, ATG4C, MTMR12, DNAJC1, PHRF1, DMRTA1, SPATA13, NUAK2, EP300, STK3, DUS1L, GIPC1, HPS4, GART, SCD, MXD1, HSPG2, GOLIM4, EXOSC3, PTK2, SMTN, PDCD6IP, AKIRIN2, XPO5, SHROOM1, HOOK1, URB2, SETD5, SPEN, CHEK2, ACVR1, CTNND1, KLHL15, TCOF1, MAPK14, EMX1, MAP2K2, ENY2, UTP18, NAMPT, PPAT, TGIF1, ASPH, GADD45GIP1, PHLPP2, SLC39A13, FANCB, NCOR1, SLC45A3, TAF4B, SENP6, MTR, TMEM42, MARCHF5, CBX2, GINS1, TAF5, NTHL1, FAM181A, CABLES2, DNMT3B, UBP1, FZD8, POLR1B, CEP350, ILKAP, VASP, MCM10, DHCR24, NECTIN1, CDC42EP4, ATG14, ELOVL6, DCAF11, PTGR1, UNK, MEIS1, TEX9, DHPS, POC1B, CXCR5, EDRF1, CNOT1, SNX25, ACLY, TEX10, PARL, MIER1, ALKBH5, APLF, CIART, SLC35F1, KIF15, TUBGCP5, KIF20A, CENPI, SIAH3, CBARP, LRRC17, PANK1, ARVCF, RUVBL1, LIMS1, TMEM243, CECR2, IRAK1, CDH20, FANCI, NDC80, SBNO1, PDHX, GSDMD, DDR1, INAVA, SOCS6, TENT4A, CBFB, TTYH3, PHTF1, GXYLT1, PIF1, SERINC2, ADAMTS20, SF1, RAD51, FAM181B, RCC1, WDHD1, SORT1, CENPF, PPP6R2, NDST1, TRIM59, EFL1, NUP58, PHF8, NRARP, ADIPOR2, SPART, ELL, BCL2, SFRP1, BEND7, BCAP29, SNRPA1, WSCD1, PSRC1, ZCCHC2, CHAF1B, CNTFR, MEPCE, NOTCH3, ADAMTS6, SLX9, DDX17, GAB1, HEATR1, ANAPC1, SSX2IP, GINS2, PIK3R4, KDM3B, SMS, ATP7B, CC2D2A, TSPAN17, ARHGEF39, PRPSAP1, UBTF, RAF1, TXNDC17, TTLL12, OTUD4, PRDM15, IGF2BP3, WDR18, HMGXB4, PRELID1, TOGARAM1, ASB1, ATP1A1, EML1, NBAS, BICC1, MDN1, PPP2R5C, DACH1, GALNT1, MEGF10, ASPSCR1, PRRG3, BMPR1A, OXSR1, ABCB8, SRPK3, SMO, CCND1, B4GALT6, SCAF4, WDR5, HGFAC, ARFGEF2, NCSTN, SERPINH1, GRK6, DDX41, MAP7D1, EIF4G3, SPRED1, CDC40, TMEM131, PPP5C, METTL27, FOXN2, SCMH1, TMX1, SAFB, CBLL1, IRF2, TRIM35, ZMYM3, BRCA1, BTG2, MCM8, SAP30, CARNMT1, KMT5A, CKS1B, AKT1S1, CELF1, IFT54, ATG7, MTOR, NUFIP2, RAB23, NIPBL, HOOK3, SKIDA1, EP400, TANC2, ANKFN1, ALG14, REX1BD, LPCAT1, FZD2, PAK4, MACIR, CPNE2, FAM193A, RRP1B, RALGAPA2, MSH6, RANGRF, HDGF, CDIP1, DNMBP, WASF2, INHBB, FANCC, TELO2, OBSL1, IVD, NOL7, ARL6IP6, POMT2, FBXO45, METTL15, CDKN3, LPAR6, BAAT, C5, TBC1D1, ALCAM, MTTP, CAPN10, PHF2, TIMM44, CHEK1, SPIDR, CCDC18, DPY19L2, VLDLR, MTBP, SRRM1, E2F8, PPARD, PELI2, PROSER3, PIAS3, KAT6A, RIF1, NCAPG, SELENON, CNOT3, DLG5, SMAD4, CEP135, MAPK4, DAZAP1, DCTPP1, UBE2G1, VANGL2, QTGAL, MAGI3, AFG2B, NHS, LEF1, IDE, CRCP, TCAIM, TROAP, N4BP1, CYP2R1, IGF2R, BANK1, SRSF4, FTSJ3, TSEN54, NLE1, DBF4, WDR45B, FMR1, CHD1, BLM, ADCK5, MTHFD1L, PRMT5, IGF2BP2, CKB, PDE12, SOX9, SMPD4, DDHD1, RASEF, ZWINT, POLR2E, CCND2, GPC1, FUBP3, CTU2, USP40, STARD7, POU3F3, TUT4, HMGA2, TSPOAP1, KCTD9, IFT172, SNRNP40, E2F6, FKBP14, MVD, ERVFRD-1, SIPA1L1, RAD18, PTPN14, MYH10, SYBU, ZNF496, STX2, CLIP1, DEPDC1, ELL2, GPRC5B, CCNC, RPRD2, ATF5, ZKSCAN7, PPDPF, SALL2, ZNF282, HACD1, RSL1D1, NLGN1, FNDC3B, MCM4, DDX51, OIP5, TBL1X, DUSP14, GLCCI1, PPRC1, ZNF34, MROH8, CENPL, ZNF521, PREX2, TAF3, NUDT16, PITRM1, RBM38, TCEAL9, ZNF746, ENTPD4, VIM, COX10, KIF11, SH3RF3, PISD, FANCE, BUB3, PPAN, CALU, LRIG1, MEX3D, KIF21A, TMPO, DPP9, RALY, FKBP4, CEP78, DENND2A, IER2, RCC2, EIF4ENIF1, PDLIM7, PMEPA1, ANKRD9, TIPE1, NCKAP1, SIVA1, DEDD2, BCORL1, ABT1, PGM2, ADK, CCDC6, AFDN, MTRR, ATXN2, ARCN1, GTSE1, DAAM2, CUL1, SMC2, POSTN, ASTN2, MRPS30, RAB12, COL24A1, LRCH3, DTX2, SLC30A1, ETV4, ARHGEF4, MOCS2, BFAR, ACTR3B, HAUS4, GPT2, SART1, CDK4, L3MBTL2, LHX9, QRICH1, GSTM1, ZNF423, PTBP1, USP13, NUP85, RIPK2, ERMARD, VARS1, COPS7B, SNX27, TNRC18, GTF2IRD1, PBK, SLC25A32, DROSHA, RNF26, TMTC1, GADD45G, PLXNA1, ANGEL1, CENPS, ZDHHC16, RPS6KB1, LSM12, CSNK1D, RIC1, HERC4, LBR, NEMP1, YTHDF1, SPECC1, SLC10A1, MAP3K5, MORC4, ASAP1, IKBIP, POP1, BCKDHB, GRB10, RFXAP, NEURL1B, GLI1, CASKIN2, CREB5, SGTA, RNF217, ZIC5, RXRA, DRC4, PDIA4, FUS, ARHGAP19, PGRMC2, SASS6, PER3, MCUR1, KCNK10, TENT4B, DENND4C, TXLNA, EFNB1, MIGA1, MGAT2, UHRF1, ZNF664, INTS7, SEC22C, ECPAS, FAM216A, PDE1B, KLHL5, ASXL1, UBE4B, E2F7, MANEA, DIAPH1, AKR7A2, GLI2, CSNK1G2, PRR11, DEPDC1B, MAN1C1, LANCL3, ID4, PXMP2, CLINT1, ZBTB39, YAP1, TRERF1, DPYSL4, CIP2A, RTTN, CACHD1, ZNF213, ZMIZ1, ZCCHC3, ICE1, ZC3HAV1, TMEM214, ENTREP3, EXOSC9, PRR14, SGO2, LRP5, WWC2, ARF6, ETV3, SALL1, STK35, CTCF, TOPBP1, RAPGEF2, DSP, EIF4EBP2, TOR1AIP2, CDKN2C, CCDC77, ZCCHC8, PROM1, DGCR2, MSL2, FOXN4, USP24, PLIN1, PXN, SOX6, CERS2, LYPLA1, CKAP5, POLD3, BLMH, MXD3, GAS1, FANCD2, FOXK2, WDR77, RRP8, LEMD3, WNK1, STIMATE, KDM2A, SRRM2, GPD2, BCL7A, PPP4R1, SMAD9, TNFRSF19, TSKU, SLC18B1, MNT, NOS1AP, KCTD20, PHC1, POLR1A, YY1, FAT4, SLC7A1, MLLT10, NELFA, RAD1, RNASEH2B, BRD7, FLII, BUB1B, HEATR5A, EBNA1BP2, EPHA7, COBL, FAM78A, STEAP3, KBTBD11, PMCH, PLEKHA8, HABP4, SMARCA1, GPN2, RASAL2, BRD1, JUN, CDC25A, BTBD7, MMS22L, TASOR, NPY, HNRNPDL, PLCB3, REV1, GABPA, CDCA8, RAD9A, EEIG1, BRD2, ALMS1, RALGAPA1, DCAF15, FRMD5, PNO1, ARL14EP, PAQR3, DLL1, GTF2IRD2, DENND6A, CEP89, STK38, CASQ1, CDON, TMEM201, TTYH1, CLDN24, MPDU1, CUBN, NUP98, TMTC4, NANP, GARS1, DRC8, NIM1K, NES, TEAD2, PEX19, MCM2, KHDC4, DHX40, CRB2, ZFP36L1, MBD6, SLTM, PABPC4, GEMIN2, NSD2, CBLB, INTS2, EML3, ZNF2, TRIB2, GORASP2, INHA, CEP128, STXBP4, KHDRBS3, STK17A, TFRC, DNTTIP1, TRIM24, BUD23, PER2, TLN1, DPH5, NOCT, ARFGEF1, CDK1, PASK, B4GALNT4, TP53, HJURP, BARD1, PTCH1, ZIC2, MCMBP, NAPEPLD, USP44, IFT81, IGSF11, CCNB2, IQCE, MYO9B, MYBL2, EHMT1, HSPA14, LINGO4, HERPUD2, TUBGCP3, RNPEP, PHB2, GPSM2, PARP4, DTX4, TMEM165, SART3, HS6ST1, CHAMP1, CACUL1, FBXL14, NEDD9, NUCKS1, MYO10, CPSF1, GCDH, FADD, NHP2, TNC, PTAR1, DBF4B, SRGAP3, ZNF146, DIPK1B, SAE1, CNTNAP2, FBXO3, BOP1, FKBP5, ROCK2, MAN1A2, MIX23, MID1, PRDM16, DDX56, TLK2, IQGAP3, BTG3, RRP9, RFX5, GPATCH8, AKAP17A, UBE2S, PATL1, CTTNBP2, SRPK1, PDE7A, SMCR8, DGCR8, TATDN2, SLC37A4, ATAD2, RPUSD1, MYCN, PXDN, SLMAP, HTT, SMARCA5, RAB11FIP3, PPP1R15B, JAM3, TAF8, MFHAS1, UBAP2L, MTIF2, GTF3C4, EMX2, SAMD4A, SLITRK2, LMNB1, DYRK2, FGGY, PTX3, COL11A1, DDIT4, BRI3BP, LARP1B, HDLBP, CYYR1, WDR19, KLHL11, NFXL1, BAG3, TMEM170A, USP54, GTPBP8, PAXBP1, TIMELESS, CPSF4, ZC2HC1B, CNTROB, AHI1, SRSF10, PRDX6, GPR63, RAD21, USP38, PSPC1, TOP3A, SCRN1, USP10, SAP130, POLR3E, EPHB4, STRIP2, RNF169, HDAC4, ZNF568, DUSP19, FAAP24, PALB2, ZNF322, FAM76A, LAS1L, LARP1, DHX16, TRMT61A, HIPK2, TCERG1, ILRUN, TMEM267, EIF5A2, KAZN, PHIP, OGG1, GLI3, TMEM64, KDM3A, ARMC10, RSPH3, PFAS, SALL4, BANP, HDGFL2, BIVM, DTL, AAAS, KAT7, ILDR2, PSIP1, HHIP, TRAK1, CELSR1, CAND1, MYBBP1A, SAMHD1, RFX4, MAPKAP1, NOTCH2, PTK7, ODF2, WDR33, NUP160, MKRN2, CCN1, N4BP2, TLE3, CHD1L, SPC24, CIT, APPBP2, LINGO2, CCAR1, NAE1, CREBBP, NOA1, TOP2A, CCDC102A, ZC3H7B, NSD1, SND1, CD101, CPOX, CKAP4, EVC, USP36, ACOX1, TRAF5, ZNF202, RBCK1, DMRTA2, PHF19, NAGA, TMEM39A, SCUBE3, SCUBE1, OTULINL, CNTLN, KCNH1, PSPN, SERAC1, SETD2, CHSY1, ZNF395, MPLKIP, ADSL, NR1D2, MSI1, ARHGAP17, NEK9, SHC3, NR2F6, MRPS9, RBBP8, DAPK3, FZD7, KLF13, MCM5, POLA2, MBOAT1, PRCC, USP28, BICD2, ATP10D, SCARB1, HSPD1, FGFR3, VWA3B, ZXDC, SREK1, NEK7, LAG3, ZNF76, HES4, THOP1, CXXC5, TWNK, ITSN2, DHDDS, ACTG1, RAD23A, ZBED3, TMEM109, PARD3B, MED12, PRDM11, SOS1, EPOP, UCK2, CHTOP, FGFR2, HEG1, ABL1, KPNA3, CDK5RAP2, GJC1, IARS1, RBM26, XPO7, KMT2D, UTP20, POLE, PPIL1, KNTC1, SFSWAP, PPP2CB, USP7, SEMA5A, CENPT, SEPTIN9, BRPF3, MTAP, FASTKD1, TCF7L2, CEP63, XYLT2, METTL17, RBM42, ZSCAN9, AADAT, PUS3, RHPN1, MTMR7, NINL, CSNK2A2, NFIC, MTDH, CEP72, NFATC2IP, RRBP1, DNAJC2, WWP1, AEBP2, MAGI1, ATR, CHST10, ZWILCH, CRAMP1, PHGDH, ATM, SEMA3A, HES1, GPR180, PLPP3, CYP2C19, RHOBTB3, NUDCD1, GEMIN6, SAFB2, ZNF319, LRP6, PRAG1, ROCK1, MYBL1, ESRP2, ASCC3, DDX39B, SUGP2, CKAP2L, PLAGL1, LSM14A, ATXN2L, MEGF6, ELAVL1, TXNL1, SNX14, CDKL3, CHD2, PUM1, ATP9B, MIER2, SP1, ACP1, GPR161, ZNF394, YJU2, TFCP2, PLK4, SCARA3, JAG1, CNTRL, CMTM1, XPOT, PNRC2, LUC7L2, QKI, CDC73, STRN3, PIH1D1, CNOT6, AKR1E2, DMRT3, SPATS2, SRRT, PLAG1, RPP40, DENND4B, SFXN1, PLPP6, HOOK2, PIBF1, NSMAF, TRIP13, FBXL7, IER5L, TOX3, KIF18A, XKR5, NCLN, TJAP1, ADCK1, CASC3, AMH, HSPE1, BOC, MLEC, PDS5A, ALDH16A1, FBXO32, PKN2, SF3A1, NACC1, DESI1, DYNC1H1, DRP2, DDX54, PABIR2, GK, MPDZ, LRRC69, FEZF2, NOC4L, FAM184B, RASA2, SEPHS1, KIF18B, KIAA0753, SPINDOC, XRCC2, SNRPA, ETNK1, SMCHD1, TBC1D5, AFG3L2, HGSNAT, HMG20B, UBXN7, ANKRD27, ASXL2, TRMU, SNCAIP, FAM120A, EED, ASAP2, AJUBA, LPIN2, POLA1, UBAP2, ATF1, ISG20L2, SPRTN, SPRED2, PLBD2, HSPH1, FHOD3, NAA50, KCP, EFR3A, CRY2, RAD51C, KIAA1217, MED24, LHX2, ASCL1, CNIH3, BRCA2, NUP50, UGGT2, AKAP8L, SIGMAR1, FGF13, CLDN12, AHCTF1, MPPE1, DDX31, NOLC1, FANCA, TTLL4, ANTXR1, USP37, CEP295, INTS6, GTF2I, C1orf56, ITGA2, IDUA, SYNJ2BP, NXPE3, NDC1, TNPO3, NYNRIN, CDKN1C, MSI2, NEDD1, KNL1, MELK, BAZ1A, NOC3L, KLHL21, WDR62, CDCA3, TRMT10A, SPOPL, SPAG5, NCAPH2, WDR4, HSPA4, DOHH, DOK5, PRPF39, STIL, ARHGEF40, ETFDH, BCL2L12, ZNRF3, TRMT1, DRAM2, DSN1, CENPM, HMGA1, FAM184A, TMEM131L, ELP4, RANGAP1, TMUB1, CCNQ, CUL5, PNRC1, PLA2G4C, PLEKHA7, HPCAL1, SSRP1, BORA, MEN1, RPRD1A, RCOR1, UBE3B, ABCF1, LZTS2, EIF4A3, SSBP3, SFRP2, MARCHF3, DHX38, LRP4, TRUB2, PDCD11, UBE2O, ABCB6, SOX1, EFS, FDXR, RAD23B, GPX3, ATP11B, LATS2, MRE11, LRRC41, DEPDC5, MAP4K5, SELENOO, MCM3, SCN5A, DKC1, ING2, CRKL, SLK, KHSRP, RCC1L, ARHGEF26, TCF25, PEX14, ANP32B, GPR143, RASSF9, SLC29A4, RAE1, HELLS, EAF1, PRR3, PCED1A, DAB1, HNRNPLL, RUMY1, TRABD, TEF, ACAD8, TTL, EXTL3, SLC35E3, PDE1A, TPP2, HEXD, NHLRC2, CCNJ, ERF, MCM3AP, TFG, FAM76B, CAAP1, CDV3, MCM7, IGF2BP1, ZDHHC18, PKN3, NR2E1, ZNF687, CENPE, PAX6, INPPL1, CUTA, DUSP16, LOC102724560, HK2, EIF1AD, IQCK, NCAPG2, ING1, USP25, SEC31A, FXN, MSH3, IPO8, RACGAP1, RBM19, PIAS4, MSL1, UGDH, MAPK1, CSF3, ERCC8, FANCM, MAN2A1, NAA40, REST, TMEM164, ZNF800, DCAF10, SNRPB, HMCN2, SEC24B, SEPTIN8, ECT2, INCENP, TERF1, UBE2V1, ANKRD13C, ERGIC1, MTCL1, GLS, CCDC86, RNF145, TGFBR1, BTAF1, CAMK2A, ITGA5, UHMK1, SEPTIN2, BNIP1, DZIP3, GALNT11, GATA4, SH3RF1, LHX5, KIF23, ZFHX4, CUL3, SDK1, TNK2, SAXO6, TMEM219, FLNA, NUP205, ZC3H18, JPH1, RBBP6, MTHFD1, B3GNT5, CCNA1, POLQ, SHISA2, ITFG2, SMARCD2, DCLRE1A, PTPN3, KIF16B, ARMC9, LRBA, ALG12, TMTC3, LDB2, ZFP64, KMT2C, AMOTL2, MMS19, RTKN2, HNRNPAB, MED13, SS18, KATNB1, OTX1, PPP1R2, DAB2IP, DOCK1, PUS7, CDPF1, SAV1, ZYX, TACC3, IGFBP4, PALLD, SMC4, NAT10, CENPA, AURKB, SACM1L, KLF15, RADIL, FOXK1, REXO1, SAMD4B, CEP43, SIX5, NECTIN3, MED9, LIG3, MIS18BP1, LNX2, UBR2, TUBE1, RPAP1, PRKAB2, CHORDC1, FLVCR1, SLC27A5, TRMT44, SKA1, GUF1, KIF14, RAD51B, ANKRD40, TLE1, PIMREG, DNA2, PIM3, MCAM, GLT8D1, ZBTB46, WHAMM, SMURF2, VPS54, ABCF3, DDX39A, CENPN, EML4, ADAMTS19, TAF4, MED12L, MAX, FGFR1, SMOX, TRAF7, USP39, VCP, UBE2R2, SHCBP1, YARS1, SKI, GXYLT2, GAS2L3, ETAA1, SLC39A1, WTIP, NR4A2, SNX13, RMND5A, PTGFRN, EXT1, CREM, LAMA1, RBL1, RTL5, HMGN3, MED22, TDRD7, DNHD1, WIZ, SYDE1, GEMIN5, NCAPD3, BMP2K, KCTD3, DNAJC10, EYA3, ARAF, PRP4K, DYNC2H1, MED25, CDC34, SSR1, CDC42BPA, PHETA2, PPP2R5D, SMC6, DHX30, BAZ2A, MBTD1, SNX5, RNF220, PARD3, CENPW, RNF138, PMFBP1, LARP4, KCTD15, HCFC1, LRRC1, SLC19A2, TCF7L1, BRD4, BACH2, RAN, MRPL4, AASS, SHMT1, WDR75, AMMECR1L, RASSF1, NAA15, FBXO34, ATAD5, DBR1, TMEM184B, WNK3, SEH1L, SMAD5, SEC16A, TRAF3, STK24, TENM4, INTU, DDX46, CDT1, NRBP2, MSS51, THUMPD1, CLCC1, RUVBL2, NTAQ1, SOX2, BRWD1, CHTF18, CDCA7L, DHX37, TOMM34, TYW1, USP1, SLC33A1, QPCTL, CHST3, PURB, NOP56, TMPRSS9, BABAM1, NUP214, GRSF1, OTUD7B, SLC15A4, BCDIN3D, RHOU, GID4, URB1, ING5, CTPS1, CCDC15, ABCC4, RYK, RHOQ, E2F1, GTF3C5, ASPHD2, CAPN3, AAMP, AURKA, GOLGA4, RND1, SLF2, SLC25A37, IRF2BP2, IRAK1BP1, NLGN4X, MPP7, GEN1, PSMD1, LDLR, TRMT112, THOC3, SON, EPB41L2, CPSF7, BDP1, WDR26, SRA1, EHMT2, PLK1, MICB, NFIA, ADGRA3, PCDH18, PODXL, MEX3C, WDTC1, MAP3K4, USP6NL, PRIM1, STOX2
